Gene lists read by software from the paper's tables and supplementary files (Rummagene). Names were converted to human gene symbols, whatever the organism studied; row order is not kept.

Genes (5): STAP1 APOB LDLR LDLRAP1 PCSK9
Column: Data_Sheet_1.doc-1-Gene
Caption: for follow-up in this study was December 31, 2019. Follow-up details are described in **Supplementary Material**  Click here for additional data file

Paper: PMC9363594
